Paper: PMC12470181
Source: Rummagene, which extracts columns of genes from supplementary tables. Genes are given as human symbols even where the study used another organism, and not in the table's order.

Column: genes-16-01088.nxml-Table_1-Mutation
Genes (15): ABCA4 ADIPOR1 CEP290 CRB1 CRX CWC27 MYO7A NR2E3 PDE6B PDE6C PROM1 PRPF8 RHO RPE65 RPGR
